Source: Rummagene, which extracts columns of genes from supplementary tables. Genes are given as human symbols even where the study used another organism, and not in the table's order.

Genes (6): CACNA1A CS NDUFB6 SERPINB1 SLC4A1 STS
Column: msaf216_supplementary_data.pdf-1-Class

Paper: PMC12485364
